Paper: PMC7493716
Gene lists read by software from the paper's tables and supplementary files (Rummagene). Names were converted to human gene symbols, whatever the organism studied; row order is not kept.

Column: fonc-10-01588.nxml--Gene; fonc-10-01588.nxml--IRG
Caption: pathological classification, pathological T stage, pathological N stage, and pathological M stage, were analyzed (**Table 8**)  Relationships between the expression of IRGs in risk models and the clinical characteristics in LUSCSEMA3BAMHCALCBNRTNVGFACVRL1ENGGCGRHTR3ANR4A1riskScore
Genes (10): ACVRL1, AMH, CALCB, ENG, GCGR, HTR3A, NR4A1, NRTN, SEMA3B, VGF

Column: fonc-10-01588.nxml--ID
Genes (46): BCL11A, BRCA1, CBX2, CDX2, CENPA, E2F1, E2F7, EMX1, EPAS1, ERG, EZH2, FLI1, FOS, FOXA2, FOXM1, GATA6, H2AX, HNF1B, HNF4G, HOXA9, HOXB13, HOXB7, HOXC11, HOXC9, LHX2, LMNB1, MYBL2, NCAPG, NFE2, NR4A1, NR5A2, PAX3, RBP2, RXRG, SALL4, SCML2, SNAI2, SOX17, SOX2, SOX9, TAL1, TCF21, TFAP2A, TFAP2C, TP63, TP73

Column: fonc-10-01588.nxml--TF
Genes (13): CENPA, EPAS1, ERG, FLI1, FOS, FOXA2, GATA6, NR4A1, RXRG, SNAI2, SOX2, TCF21, TP63

Column: fonc-10-01588.nxml--ImmuneGene
Genes (26): A2M, ACVRL1, AGTR2, ARRB1, BMP2, CCN1, DLL4, EDNRB, ENG, FLT4, HGF, ICAM1, ICAM2, LTB4R, MARCO, NR0B2, NR4A1, NR4A3, PTH1R, RETN, SCTR, SFTPD, SSTR1, TIE1, TNFRSF10C, WNT5A
